Paper: PMC5015219
Source: Rummagene, which extracts columns of genes from supplementary tables. Genes are given as human symbols even where the study used another organism, and not in the table's order.

Column: 12885_2015_Article_1530.nxml--A_Metastases
Genes (8): CDC50B, EPAS1, SLC35G2, TMEM116, TMEM45B, TMEM61, TMEM72, VHL

Column: 12885_2015_Article_1530.nxml--Overall_survival
Genes (5): SLC35G2, TMEM116, TMEM61, TMEM72, VHL
